Gene lists read by software from the paper's tables and supplementary files (Rummagene). Names were converted to human gene symbols, whatever the organism studied; row order is not kept.

Genes (120): FAM3C, MTUS1, ATXN1, MTSS1, CSMD1, TMEM132C, AGBL4, PTPRT, THSD4, NLGN1, FOXP1, VAMP4, KCNJ6, NFIA, SLIT3, MICAL2, PALM2AKAP2, PRPF4, CABIN1, F5, AKAP6, CCBE1, CDH13, RBFOX1, CRACR2A, GABBR2, HS3ST4, FAM13A, RORA, SLC2A13, CD180, KCNMA1, LDLRAD3, NIBAN2, MYO3A, MAGI1, TG, CACNA2D3, ALK, PRKG1, KCNB1, MECOM, CRYL1, PTPN14, KREMEN1, UNC5C, TMTC1, TMEM132D, CGNL1, STK32B, LTF, ZFAT, IQGAP2, DLC1, HPSE2, DAB1, GRIK1, NAALADL2, EPHB1, GLIS3, IMPA2, CIT, XXYLT1, KCNIP4, PDE4D, JAKMIP1, TACC2, CDH23, AK5, SRGAP3, KSR2, EDNRA, FGD2, OPCML, SYNE1, PRKCA, C8A, ROR2, ASIC2, VIT, CCDC63, VAPB, MAGI2, FN1, ADCY2, CHST11, CPVL, CNTN5, ANKFN1, DPP6, FHIT, ANO4, GRID1, TULP4, GRB10, PSD3, PLD5, FRMD4A, SPATS2L, RBMS3, PARD3B, DOCK2, TEK, CELF2, STK39, CHL1, FREM3, PTPRK, CNTNAP2, PRKCH, TBC1D22A, ZNF365, LDLRAD4, ADARB2, FBXL17, PKD1L2, MYO18B, ESRRG, FAM3D, TRPC4
Column: 1471-2350-9-113.nxml--Unnamed_0
Caption: One hundred seventy two genes are identified by both **1**  Genes that contain overlapping clusters of nominally positive SNPs in both ECA and European-American MNB research volunteer samples that display nominal p < 0.05geneA2BP1ACCN1ADARB2ADCY2AGBL4AK5AKAP6ALKANKFN1ATXN1C18orf1C3orf21C8AC9orf88CABIN1CACNA2D3CCBE1CCDC63CD180CDH13CDH23CGNL1CHL1CHST11CITCNTN5CNTNAP2CPVLCRYL1CSMD1CUGBP2DAB1DLC1DNAPTP6DOCK2DPP6EDNRAEFCAB4BEPHB1ESRRGEVI1F5FAM13A1FAM3CFAM3DFBXL17FGD2FHITFLJ11151FLJ32682FN1FOXP1FREM3FRMD4AGABBR2GLIS3GRB10GRID1GRIK1GTF2F2LHPSE2HS3ST4IMPA2IQGAP2JAKMIP1KCNB1KCNIP4KCNJ6KCNMA1KIAA1576KREMEN1KSR2LDLRAD3LTFMAGI1MAGI2MGC23985MICAL2MTSS1MTUS1MYO18BMYO3ANAALADL2NFIANLGN1OPCMLPALM2PALM2-AKAP2PARD3BPDE4DPKD1L2PLD5PRKCAPRKCHPRKG1PRPF4PSD3PTPN14PTPRKPTPRTRBMS3ROR2RORASLC2A13SLIT3SRGAP3STK32BSTK39SYNE1TACC2TBC1D22ATEKTGTHSD4TMEM132CTMEM132DTMEM16DTMTC1TRPC4TULP4UNC5CVAMP4VAPBVITZNF365ZNF406

Paper: PMC2637238
